Paper: PMC4698896
Gene lists read by software from the paper's tables and supplementary files (Rummagene). Names were converted to human gene symbols, whatever the organism studied; row order is not kept.

Column: v1.xml-TABLE_1-Gene
Genes (7): EGF, EGFR, HSP90AA1, IGF1, IGF1R, IGF2, IGF2R
